Gene lists read by software from the paper's tables and supplementary files (Rummagene). Names were converted to human gene symbols, whatever the organism studied; row order is not kept.

Genes (91): IFT43, CPXM2, DNAH7, IL19, CSMD1, CYP7B1, RBMS3, SGCZ, CTTNBP2, TTLL5, SLC7A5, MFSD1, CNIH3, SLC9A3, PTPRT, PLEKHA2, ANKRD34B, KTN1, ADAM12, HABP2, CMTM5, TENT5A, SAMD5, PRR16, NLRP5, PTPRD, C7orf57, PREP, LARP4B, RSKR, CAMSAP3, KLHL32, MKI67, AGAP1, TSHZ3, ALPK1, SH3D19, PDE4D, NID2, PAX2, MCTP2, ZFP64, DCDC2, SPEF2, DARS1, THSD7B, MCM6, RAB3GAP1, SHLD1, SYT6, CAND2, NFIA, ALX4, PTPRS, CADM2, SEPTIN9, UBXN4, NCKAP5L, FHIT, TMEM64, TRAP1, COL23A1, TMEFF2, ANO2, RSRC1, TMEM192, ADCY9, KCNJ6, R3HDM1, TFRC, KDM1B, DYNC1I1, JAKMIP3, ZRANB3, BRWD1, AP3B1, TMEM163, CACHD1, DYM, SORCS2, CMTM8, PRR27, CAB39, CPNE4, PTPN5, GCSAML, ATG4C, MAVS, NADSYN1, ARMC8, KIAA0930
Column: Table2.docx-0-Gene_names

Paper: PMC13533959
